Paper: PMC9074282
Gene lists read by software from the paper's tables and supplementary files (Rummagene). Names were converted to human gene symbols, whatever the organism studied; row order is not kept.

Column: 12864_2022_8559_MOESM4_ESM.xlsx-I_Human_Orthologs-Human_Gene_Symbol
Caption: (Additional File 3). The main effect of treatment was significant (FDR < 0.05) for 1**4**  Additional file 4. Genes with significant LxT interactions in transcript abundances. (A) Results of female-only mixed-effect models for all expressed gene profiles, including alignment bias estimates. (B) Results of male-only mixed-effect models for all expressed gene profiles, including alignment bias estimates. (C) Genes with significant LxT interactions common to females and males and that are female- specific or male-specific. (D) Enrichment analyses for genes with significant LxT interactions in transcript abundances in females. (E) Enrichment analyses for genes with significant LxT interactions in transcript abundances in males. (F) Enrichment analyses for genes with significant LxT interactions in transcript abundances in both sexes. (G) Enrichment analyses for genes with significant LxT interactions in transcript abundances in females only. (H) Enrichment analyses for genes with significant LxT interactions in transcript abundances in males only. (I) Human orthologs for genes with significant LxT interactions in transcript abundances
Genes (2191): A2M A2ML1 A4GALT A4GNT AASDH ABCA1 ABCA10 ABCA12 ABCA13 ABCA2 ABCA3 ABCA4 ABCA5 ABCA6 ABCA7 ABCA8 ABCA9 ABCB1 ABCB11 ABCB4 ABCB5 ABCB8 ABCC1 ABCC10 ABCC11 ABCC12 ABCC2 ABCC3 ABCC4 ABCC5 ABCC6 ABCC8 ABCC9 ABCG1 ABCG2 ABCG4 ABCG5 ABCG8 ABHD14A ABHD14A-ACY1 ABHD14B ABHD6 ABHD8 ABLIM1 ABLIM2 ABLIM3 ABR ACACA ACACB ACADM ACADS ACADSB ACBD7 ACE ACE2 ACHE ACLY ACOT13 ACOX3 ACOXL ACP2 ACP3 ACP4 ACP6 ACRV1 ACSBG1 ACSBG2 ACSF2 ACSF3 ACSL1 ACSL3 ACSL4 ACSL5 ACSL6 ACSM1 ACSM2A ACSM2B ACSM3 ACSM4 ACSM5 ACSM6 ACTA1 ACTA2 ACTB ACTBL2 ACTC1 ACTG1 ACTG2 ACTL10 ACTL6A ACTL6B ACTL7A ACTL7B ACTL8 ACTL9 ACTR1A ACTR1B ACTR2 ACTR3 ACTR3B ACTRT1 ACTRT2 ACTRT3 ACY1 ADAMTS10 ADAMTS12 ADAMTS13 ADAMTS14 ADAMTS16 ADAMTS17 ADAMTS18 ADAMTS19 ADAMTS2 ADAMTS3 ADAMTS6 ADAMTS7 ADAMTSL1 ADAMTSL2 ADAMTSL3 ADAMTSL4 ADAMTSL5 ADCY1 ADCY2 ADCY3 ADCY4 ADCY5 ADCY6 ADCY7 ADCY8 ADGRF3 ADGRG1 ADGRG2 ADGRG3 ADGRG4 ADGRG5 ADGRG6 ADGRG7 ADGRL1 ADGRL2 ADIPOR1 ADRA1A ADRA1B ADRA1D ADRB1 ADRB2 ADRB3 AGXT2 AHNAK2 AJM1 AKR1A1 AKR1B1 AKR1B10 AKR1B15 AKR1C1 AKR1C2 AKR1C3 AKR1C4 AKR1D1 AKR1E2 AKT1 AKT2 AKT3 ALDH16A1 ALDH1A1 ALDH1A2 ALDH1A3 ALDH1B1 ALDH1L1 ALDH1L2 ALDH2 ALDH3A1 ALDH3A2 ALDH3B1 ALDH9A1 ALPG ALPI ALPL ALPP ALX1 ALX3 ALX4 AMY1A AMY1B AMY1C AMY2A AMY2B ANAPC2 ANGPT1 ANGPT2 ANGPT4 ANGPTL1 ANGPTL2 ANGPTL3 ANGPTL4 ANGPTL5 ANGPTL6 ANGPTL7 ANKFN1 ANKRD18B ANKRD6 ANKRD7 ANO1 ANO10 ANO2 ANO3 ANO4 ANO5 ANO6 ANO7 ANO8 ANO9 ANPEP AP3B1 APLP1 APLP2 APOD APOH APP ARC ARFGEF3 ARHGAP27 ARID2 ARID3A ARID3B ARID3C ARID4A ARID4B ARID5A ARID5B ARNT ARPC3 ARR3 ARRB1 ARRB2 ARSA ARSD ARSF ARSH ARSI ARSJ ARSK ARSL ARX ASAH2 ASAH2B ASB15 ASB18 ASB7 ASGR1 ASGR2 ASIC1 ASIC2 ASIC3 ASIC4 ASIC5 ASL ASTL ATF4 ATF5 ATIC ATP10A ATP10B ATP10D ATP11A ATP11B ATP11C ATP6AP1 ATP6V0A1 ATP6V0A2 ATP6V0A4 ATP8A1 ATP8A2 ATP8B1 ATP8B2 ATP8B3 ATP8B4 ATP9A AVPR1A AVPR1B AVPR2 AWAT1 AWAT2 AZIN1 AZIN2 AZU1 BACE1 BACE2 BAIAP3 BBOX1 BCAT1 BCAT2 BCHE BCKDK BCL11A BCL11B BCL3 BCR BHLHE40 BHLHE41 BHMT BHMT2 BLMH BLVRA BMAL1 BMAL2 BMP10 BMP15 BMP2 BMP3 BMP4 BMP5 BMP6 BMP7 BMP8A BMP8B BMPER BRD4 BTBD1 BTBD17 BTBD2 BTBD3 BTBD6 BTD C19orf12 C1GALT1 C1GALT1C1 C1S C1orf21 C3 C4A C4B C5 C6orf15 C8orf44-SGK3 CA1 CA10 CA11 CA12 CA13 CA14 CA2 CA3 CA4 CA5A CA5B CA6 CA7 CA9 CACNA2D1 CACNA2D2 CACNA2D3 CACNA2D4 CARNS1 CASP3 CASP6 CASP7 CCBE1 CCDC157 CCDC160 CCN1 CCN2 CCN3 CCN4 CCN5 CCN6 CCNG1 CCNG2 CCNI CCNI2 CD109 CD151 CD180 CD207 CD209 CD248 CD276 CD36 CD63 CD93 CDA CDC42 CDC73 CDHR1 CEL CELSR1 CELSR2 CELSR3 CEP120 CEP250 CES1 CES2 CES3 CES4A CES5A CFTR CHAC1 CHAC2 CHAD CHD3 CHD4 CHD5 CHDH CHI3L1 CHI3L2 CHIA CHIT1 CHTF18 CIBAR1 CIBAR2 CIROP CISH CLEC10A CLEC18A CLEC18B CLEC19A CLEC3A CLEC3B CLEC4A CLEC4C CLEC4D CLEC4E CLEC4F CLEC4M CLEC6A CLN8 CLOCK CLPTM1 CLPTM1L CLVS1 CLVS2 CNDP1 CNGA1 CNGA2 CNGA3 CNGA4 CNGB1 CNGB3 COLEC10 COLEC11 CP CPA1 CPA2 CPA3 CPA4 CPA5 CPA6 CPAMD8 CPB1 CPB2 CPN2 CPO CPVL CRCP CRCT1 CRISP1 CRISP2 CRISP3 CRISPLD1 CRISPLD2 CROCC CROCC2 CRTAM CRYAA CRYAB CT55 CTBS CTRB1 CTRB2 CTRC CTRL CTSA CTSB CTSC CTSD CTSE CTSF CTSG CTSH CTSK CTSL CTSO CTSS CTSV CTSW CTSZ CWF19L1 CYB561D1 CYB561D2 CYB5A CYB5B CYP11A1 CYP11B1 CYP11B2 CYP19A1 CYP24A1 CYP27A1 CYP27B1 CYP27C1 CYP3A4 CYP3A43 CYP3A5 CYP3A7 CYP3A7-CYP3A51P CYP46A1 CYP4A11 CYP4A22 CYP4B1 CYP4F11 CYP4F12 CYP4F2 CYP4F22 CYP4F3 CYP4F8 CYP4V2 CYP4X1 CYP4Z1 DAZAP1 DBI DDX42 DEPDC5 DGAT1 DGAT2 DGAT2L6 DGCR2 DGKD DGKH DGKK DHDH DHRS11 DHRS13 DHRSX DHTKD1 DIP2A DIP2B DIP2C DKK1 DKK2 DKK3 DKK4 DLX1 DLX2 DLX3 DLX4 DLX5 DLX6 DMGDH DMP1 DMRT1 DMRT2 DMRT3 DMRTA1 DMRTA2 DMRTB1 DMRTC1 DMRTC2 DMTN DNA2 DNAJC10 DNAJC12 DPP10 DPP3 DPP4 DPP6 DPP7 DRD1 DRD5 DSCAM DSCAML1 DUSP1 DUSP10 DUSP12 DUSP15 DUSP16 DUSP19 DUSP2 DUSP22 DUSP26 DUSP29 DUSP3 DUSP4 DUSP8 DUSP9 ECE1 ECE2 ECEL1 ECHDC3 ECPAS EEF1A1 EEF1A2 EEF1AKMT4 EEF1AKMT4-ECE2 EFEMP1 EFEMP2 EGF EGFL7 EGFL8 EIF4B EIF4EBP1 EIF4EBP2 EIF4EBP3 EIF4H ELAVL1 ELAVL2 ELAVL3 ELAVL4 ELOVL1 ELOVL2 ELOVL3 ELOVL4 ELOVL5 ELOVL6 ELOVL7 ENDOG ENPEP EPHX2 EPHX3 EPHX4 EPPIN EPPIN-WFDC6 EPX ERAP1 ERAP2 ERG28 ERGIC1 ERGIC2 ERGIC3 ERMP1 ESM1 ETNPPL EVA1C EWSR1 EXOG EXT1 EXTL1 EZR F10 F9 FA2H FADD FAIM2 FAM151A FAM151B FAP FAR1 FAR2 FASN FAT1 FAT2 FAT3 FAT4 FBLN1 FBLN5 FBN1 FBN2 FBN3 FBXL17 FBXL3 FCER2 FCGBP FCHSD1 FCHSD2 FCN1 FCN2 FCN3 FGG FGGY FGL1 FGL2 FHOD1 FHOD3 FIBCD1 FMC1-LUC7L2 FMNL1 FMNL2 FMNL3 FNBP1 FNBP1L FNDC4 FNDC5 FURIN FUS GAA GABRA1 GABRA2 GABRA3 GABRA4 GABRA5 GABRA6 GABRD GABRE GABRG1 GABRG2 GABRG3 GABRP GALM GALNT1 GALNT10 GALNT11 GALNT12 GALNT13 GALNT14 GALNT15 GALNT16 GALNT17 GALNT18 GALNT3 GALNT4 GALNT5 GALNT6 GALNT7 GALNT8 GALNT9 GALNTL5 GALNTL6 GANC GAR1 GBA1 GCDH GDF1 GDF10 GDF15 GDF2 GDF3 GDF5 GDF6 GDF7 GDF9 GEM GFOD1 GFPT1 GFPT2 GFRA1 GFRA2 GFRA3 GFRA4 GFRAL GGT1 GGT5 GGT6 GGT7 GGTLC1 GGTLC2 GGTLC3 GLDC GLDN GLI1 GLI2 GLI3 GLIPR1 GLIPR1L1 GLIPR1L2 GLIPR2 GLIS1 GLIS3 GLRA1 GLRA2 GLRA3 GLRB GLYAT GLYATL1 GLYATL1B GLYATL2 GLYATL3 GLYR1 GNG10 GNG11 GNG12 GNG13 GNG2 GNG3 GNG4 GNG5 GNG7 GNG8 GNGT1 GNGT2 GNMT GNRHR GNS GP5 GPATCH8 GPCPD1 GPR139 GPR142 GRAMD1A GRAMD1B GRAMD1C GRAMD2A GRAMD2B GRIA1 GRIA2 GRIA3 GRIA4 GRID1 GRID2 GRIK1 GRIK2 GRIK3 GRIK4 GRIK5 GRIN2A GRIN2B GRIN2C GRIN2D GRIN3A GRIN3B GRINA GRM1 GRM2 GRM3 GRM4 GRM5 GRM6 GRM7 GRM8 GSK3A GSK3B GSPT1 GSPT2 GSTT1 GSTT2 GSTT2B GSTT4 GZMA GZMK HABP2 HAO1 HAO2 HBS1L HELT HELZ HEPACAM2 HEPH HEPHL1 HES1 HES2 HES3 HES6 HES7 HEY1 HEY2 HEYL HGF HIBADH HLTF HMSD HNRNPDL HOXA5 HOXA6 HOXA7 HOXB5 HOXB6 HOXB7 HOXC5 HOXC6 HPX HRAS HSD17B12 HSD17B3 HSDL1 HSPA13 HSPA1A HSPA1B HSPA1L HSPA2 HSPA5 HSPA6 HSPA8 HSPA9 HSPB1 HSPB2 HSPB3 HSPB6 HSPB7 HSPB8 HSPB9 HTR2A HTR2B HTR2C HTR4 HTRA1 HTRA2 HTRA3 HTRA4 IBSP IFI30 IGF1 IGF2 IGFALS IGLON5 IGSF9 IGSF9B IMPA1 IMPA2 INHA INHBA INHBB INHBC INHBE INS INTS5 ITGA1 ITGA10 ITGA11 ITGA2 ITGA2B ITGA3 ITGA4 ITGA5 ITGA6 ITGA7 ITGA8 ITGA9 ITGAD ITGAE ITGAL ITGAM ITGAV ITGAX ITGB1 ITGB2 ITGB3 ITGB4 ITGB5 ITGB6 ITGB7 ITGB8 ITGBL1 IVD KCNA7 KCNC1 KCNC2 KCNC3 KCNC4 KCNF1 KCNG2 KCNG3 KCNJ1 KCNJ10 KCNJ11 KCNJ12 KCNJ13 KCNJ14 KCNJ15 KCNJ16 KCNJ18 KCNJ2 KCNJ3 KCNJ4 KCNJ5 KCNJ6 KCNJ8 KCNJ9 KCNQ1 KCNQ2 KCNQ3 KCNQ4 KCNQ5 KCNS1 KCNS2 KCNS3 KCNV1 KCNV2 KCP KCTD12 KCTD16 KCTD8 KEL KHDC3L KHDRBS1 KHDRBS2 KHDRBS3 KIRREL1 KIRREL2 KIRREL3 KLK1 KLK10 KLK11 KLK12 KLK13 KLK14 KLK15 KLK2 KLK3 KLK4 KLK5 KLK6 KLK7 KLK8 KLK9 KPLCE KRAS KRT1 KRTAP1-1 KRTAP1-3 KRTAP1-4 KRTAP1-5 KRTAP10-1 KRTAP10-10 KRTAP10-11 KRTAP10-12 KRTAP10-2 KRTAP10-3 KRTAP10-4 KRTAP10-5 KRTAP10-6 KRTAP10-7 KRTAP10-8 KRTAP10-9 KRTAP12-1 KRTAP12-2 KRTAP12-3 KRTAP12-4 KRTAP16-1 KRTAP17-1 KRTAP2-1 KRTAP2-2 KRTAP2-3 KRTAP27-1 KRTAP3-1 KRTAP3-2 KRTAP3-3 KRTAP4-11 KRTAP4-12 KRTAP4-2 KRTAP4-3 KRTAP4-4 KRTAP4-5 KRTAP4-6 KRTAP4-7 KRTAP4-8 KRTAP4-9 KRTAP5-10 KRTAP5-2 KRTAP5-5 KRTAP5-8 KRTAP5-9 KRTAP9-1 KRTAP9-2 KRTAP9-3 KRTAP9-4 KRTAP9-6 KRTAP9-7 KRTAP9-8 KRTAP9-9 LALBA LCAT LDAH LDB3 LDHA LDHAL6A LDHAL6B LDHB LDHC LDLR LDLRAD3 LEFTY1 LEFTY2 LEO1 LGI1 LHX2 LHX9 LINGO1 LINGO2 LINGO3 LINGO4 LIPA LIPC LIPF LIPG LIPH LIPI LIPJ LIPK LIPM LIPN LMLN LNPEP LOC102724197 LOC102724652 LOC107987423 LOXL3 LPL LPO LRG1 LRIT1 LRIT3 LRP10 LRP3 LRP4 LRP6 LRP8 LRRC15 LRRC24 LRRC26 LRRC38 LRRC52 LRRC55 LRRC59 LRRC70 LRRN4 LRRN4CL LRTM1 LRTM2 LSAMP LSM6 LTBP1 LTBP2 LTBP3 LTBP4 LTF LUC7L LUC7L2 LUC7L3 LVRN LY6L LYPD2 LYST LYZ LYZL1 LYZL2 LYZL4 LYZL6 MAB21L1 MAB21L2 MAB21L4 MAMDC2 MAN2A1 MAN2A2 MAN2B1 MAN2B2 MARCHF5 MARF1 MATN1 MATN2 MATN3 MATN4 MB21D2 MBL2 MBNL1 MBNL2 MBNL3 MCM3AP MDGA2 MED15 MEGF10 MEGF11 MEGF6 MEGF8 MELTF MEP1A MEP1B MERTK MEST MFAP4 MFSD1 MFSD6 MFSD6L MGAM MIDN MIOX MMD MMD2 MME MMEL1 MMP1 MMP10 MMP11 MMP12 MMP13 MMP14 MMP15 MMP16 MMP17 MMP19 MMP20 MMP21 MMP24 MMP25 MMP26 MMP27 MMP28 MMP3 MMP7 MMP8 MMP9 MOGAT1 MOGAT2 MOGAT3 MORN1 MORN3 MOV10 MOV10L1 MPO MPV17 MPV17L2 MRPL38 MSI1 MSI2 MSN MST1 MT1B MT1E MT1F MT1G MT1H MT1HL1 MT1M MT1X MT2A MT3 MT4 MTHFD1 MTHFD1L MTHFD2 MTHFD2L MTR MTTP MUC17 MUC19 MUC2 MUC4 MUC5AC MUC5B MUC6 MUCL3 MYO10 MYO15A MYO1A MYO1B MYO1C MYO1D MYO1E MYO1F MYO1G MYO1H MYO7A MYO7B MYOC MYORG NAPSA NCAM1 NCAM2 NDUFA2 NEDD8 NEGR1 NETO1 NETO2 NF2 NFKB1 NFKB2 NFKBIE NFS1 NISCH NKX2-1 NKX2-2 NKX2-3 NKX2-4 NKX2-5 NKX2-6 NKX2-8 NKX3-1 NKX3-2 NLGN1 NLGN2 NLGN3 NLGN4X NLGN4Y NMU NODAL NPAS2 NPC1 NPC1L1 NPC2 NPEPPS NPFFR1 NPFFR2 NPHS1 NPHS2 NPIPA1 NPIPA2 NPIPA3 NPIPA5 NPIPA7 NPIPA8 NPSR1 NRROS NSF NSMAF NT5E NTAQ1 NTM NTN1 NTN3 NTN5 NTNG1 NTNG2 NUMB NUMBL NUPR1 NUPR2 NUSAP1 NUTF2 NYX OARD1 OBSCN ODC1 OGDH OGDHL OLFM1 OLFM2 OLFM3 OLFM4 OLFML1 OLFML2A OLFML2B OLFML3 OPCML OPN4 OPN5 OTOG OTOGL OTOP1 OTOP2 OTOP3 OVGP1 OXTR P4HA1 P4HA2 P4HA3 P4HTM PAMR1 PAPLN PAQR5 PAQR6 PAQR7 PAQR8 PASK PAX4 PAX6 PCK1 PCK2 PCSK1 PCSK2 PCSK4 PCSK5 PCSK6 PCSK7 PCYT1A PCYT1B PDE10A PDE11A PDE2A PDE4A PDE4B PDE4C PDE4D PDE5A PDE6A PDE6B PDE6C PDE7A PDE7B PDE9A PDIA5 PDK1 PDK2 PDK3 PDK4 PDLIM1 PDLIM2 PDLIM3 PDLIM4 PDLIM5 PDLIM7 PDPR PDZD7 PEAR1 PEBP1 PEBP4 PEX10 PGA3 PGA4 PGA5 PGC PGGHG PGLYRP1 PGLYRP2 PGLYRP3 PGLYRP4 PHEX PHGR1 PHYKPL PI15 PI16 PIEZO1 PIEZO2 PIK3IP1 PITX1 PKD1L1 PKD1L3 PKD2 PKD2L1 PKD2L2 PKDREJ PKLR PKM PKN1 PKN2 PKN3 PLA1A PLA2G15 PLA2R1 PLAGL2 PLBD1 PLBD2 PLD3 PLD4 PLD5 PLIN1 PLIN2 PLIN3 PLIN4 PLIN5 PLSCR1 PLSCR2 PLSCR3 PLSCR4 PLSCR5 PM20D1 PNLIP PNLIPRP1 PNLIPRP2 PNLIPRP3 PNP PNPLA1 PNPLA2 PNPLA3 PNPLA4 PNPLA5 POC1B-GALNT4 POPDC1 POPDC2 POPDC3 POSTN POTEA POTEB POTEB2 POTEB3 POTEC POTED POTEE POTEF POTEG POTEH POTEI POTEJ POTEM POU1F1 POU2F1 POU2F2 POU2F3 POU3F1 POU3F2 POU3F3 POU3F4 POU4F1 POU4F2 POU4F3 POU5F1 POU5F1B POU5F2 POU6F1 POU6F2 PPAT PPEF1 PPEF2 PPP1CA PPP1CB PPP1CC PPP1R14A PPP1R14B PPP1R14C PPP1R14D PPP1R3A PPP1R3B PPP1R3C PPP1R3D PPP1R3E PPP1R3F PPP1R3G PPT2 PRCP PRDX1 PRDX2 PRDX3 PRDX4 PRDX6 PRG4 PRICKLE4 PRKCA PRKCB PRKCD PRKCE PRKCG PRKCH PRKCI PRKCQ PRKCZ PROC PROZ PRR21 PRSS1 PRSS12 PRSS16 PRSS2 PRSS21 PRSS22 PRSS27 PRSS3 PRSS33 PRSS36 PRSS38 PRSS41 PRSS48 PRSS53 PRSS54 PRSS8 PRTN3 PTGS1 PTGS2 PTK7 PTPN5 PTPN7 PTPRB PTPRG PTPRH PTPRJ PTPRO PTPRQ PTPRR PXDN PXDNL PXMP2 PYCR1 PYCR2 PYCR3 PZP QKI QSOX1 QSOX2 R3HDML RAC1 RAC2 RAC3 RAMAC RAP1A RAP1B RAP2A RAP2B RAP2C RAPSN RDH11 RDH12 RDH13 RDH14 RDH8 RDX REG1A REG1B REG3A REG3G REG4 REL RELA RELB REM1 REM2 REN RGN RHAG RHBDF1 RHBDL1 RHBDL2 RHBDL3 RHBG RHCE RHCG RHD RHOA RHOBTB3 RHOC RHOD RHOF RHOG RHOH RHOJ RHOQ RHOU RHOV RLBP1 RLIM RMC1 RNF103 RNF128 RNF13 RNF130 RNF133 RNF148 RNF149 RNF150 RNF167 RNF185 RNF215 RNF5 RNF6 RNPEP RNPEPL1 ROCK2 RP1 RPS27A RPTN RRAD RRAS RRAS2 RRH RSPH1 RSPH10B2 RTN4R RTN4RL2 SAC3D1 SAG SARDH SCARB1 SCARB2 SCARF1 SCARF2 SCD SCD5 SCLY SCNN1A SCNN1B SCNN1D SCNN1G SCPEP1 SDK1 SDK2 SEC14L4 SELE SELENBP1 SELENOH SELL SELP SEMA3A SEMA3B SEMA3C SEMA3D SEMA3E SEMA3F SEMA3G SEMA4A SEMA4B SEMA4C SEMA4D SEMA4F SEMA4G SEMA5A SEMA5B SEMA6A SEMA6B SEMA6C SEMA6D SEMA7A SERAC1 SERHL2 SERPINA4 SERPINA6 SERPINA9 SERPINB1 SERPINB12 SERPINB13 SERPINB3 SERPINB4 SERPINB6 SERPINB9 SERPINC1 SERPIND1 SERPINE1 SERPINE2 SERPINE3 SERPINI1 SERPINI2 SETX SF1 SFTPA1 SFTPA2 SFTPD SGK1 SGK2 SH3D19 SI SIGLEC12 SIGLEC6 SIGLEC7 SIGLEC8 SIGLEC9 SIRPA SIRPB1 SIRPG SLC17A1 SLC17A2 SLC17A3 SLC17A4 SLC17A5 SLC17A6 SLC17A7 SLC17A8 SLC17A9 SLC1A1 SLC1A2 SLC1A3 SLC1A4 SLC1A5 SLC1A6 SLC1A7 SLC22A1 SLC22A10 SLC22A11 SLC22A12 SLC22A13 SLC22A14 SLC22A15 SLC22A16 SLC22A17 SLC22A2 SLC22A23 SLC22A24 SLC22A25 SLC22A3 SLC22A31 SLC22A4 SLC22A5 SLC22A6 SLC22A7 SLC22A8 SLC22A9 SLC24A1 SLC24A2 SLC24A3 SLC24A4 SLC24A5 SLC25A1 SLC25A16 SLC25A20 SLC25A23 SLC25A24 SLC25A25 SLC25A29 SLC25A34 SLC25A35 SLC25A42 SLC25A43 SLC25A45 SLC25A47 SLC26A11 SLC26A2 SLC26A4 SLC26A5 SLC26A6 SLC26A7 SLC26A8 SLC26A9 SLC27A1 SLC27A2 SLC27A3 SLC27A4 SLC27A5 SLC27A6 SLC2A1 SLC2A10 SLC2A11 SLC2A12 SLC2A13 SLC2A14 SLC2A2 SLC2A3 SLC2A4 SLC2A5 SLC2A6 SLC2A7 SLC2A8 SLC2A9 SLC31A1 SLC31A2 SLC32A1 SLC36A1 SLC36A2 SLC36A3 SLC36A4 SLC38A1 SLC38A2 SLC38A3 SLC38A4 SLC38A5 SLC38A6 SLC38A7 SLC38A8 SLC38A9 SLC39A1 SLC39A10 SLC39A12 SLC39A13 SLC39A14 SLC39A2 SLC39A3 SLC39A4 SLC39A5 SLC39A6 SLC39A7 SLC39A8 SLC3A1 SLC3A2 SLC46A1 SLC46A2 SLC46A3 SLC5A1 SLC5A10 SLC5A11 SLC5A12 SLC5A2 SLC5A3 SLC5A4 SLC5A5 SLC5A6 SLC5A7 SLC5A8 SLC5A9 SLC6A1 SLC6A11 SLC6A12 SLC6A13 SLC6A14 SLC6A15 SLC6A16 SLC6A17 SLC6A18 SLC6A19 SLC6A2 SLC6A20 SLC6A3 SLC6A4 SLC6A5 SLC6A6 SLC6A7 SLC6A8 SLC6A9 SLC71A2 SLC8A1 SLC8A2 SLC8A3 SLCO1A2 SLCO1B1 SLCO1B3 SLCO1C1 SLCO2A1 SLCO2B1 SLCO3A1 SLCO4A1 SLCO4C1 SLCO5A1 SLCO6A1 SLMAP SLURP1 SMG5 SMG7 SMPD1 SMPDL3A SMPDL3B SNRK SNTA1 SNTB1 SNTB2 SOAT1 SOAT2 SOCS1 SOCS2 SOCS3 SOCS4 SOCS5 SOCS6 SORD SORL1 SOX10 SOX11 SOX12 SOX13 SOX14 SOX15 SOX18 SOX3 SOX4 SOX5 SOX6 SOX8 SOX9 SPACA3 SPACA5 SPACA5B SPINK5 SPINK6 SPINK7 SPINK9 SPINT1 SPINT3 SPINT4 SPON1 SPON2 SPTSSA SPTSSB SRPK1 SRPK2 SRPK3 SRR SRSF3 SRSF7 SSC4D SSH1 SSH2 SSH3 ST13 ST14 ST6GAL1 ST6GAL2 STAB1 STAB2 STK11IP STOM STOML1 STOML2 STOML3 STS STYX SULF1 SULF2 SULT1A1 SULT1A2 SULT1A3 SULT1A4 SULT1B1 SULT1C2 SULT1C3 SULT1C4 SULT1E1 SULT2A1 SULT2B1 SULT4A1 SULT6B1 SUSD1 SUSD2 SV2A SV2B SV2C SVEP1 SVOP SYT1 SYT10 SYT11 SYT12 SYT13 SYT15 SYT17 SYT2 SYT3 SYT4 SYT5 SYT6 SYT7 SYT8 SYT9 TAF15 TAF6 TAF6L TAF8 TBXAS1 TCIRG1 TDRD12 TECTA TEX28 TF TFPI TFPI2 TG TGFB1 TGFB2 TGFB3 TGFBI THBD THSD4 TIMELESS TLCD3A TLCD3B TLCD4 TLL1 TLL2 TLR1 TLR10 TLR2 TLR3 TLR4 TLR5 TLR6 TLR7 TLR8 TLR9 TMBIM1 TMBIM4 TMCC1 TMCC2 TMCC3 TMEM102 TMEM198 TMEM200A TMEM200B TMEM200C TMLHE TMPRSS11B TMPRSS11E TMPRSS5 TMPRSS6 TMPRSS7 TMPRSS9 TMSB10 TMSB15A TMSB15B TMSB4X TMSB4Y TNFAIP6 TNN TNR TOMM5 TPBG TPO TPSAB1 TPSB2 TPSD1 TPSG1 TRAIP TRHDE TRIP10 TRPC1 TRPC3 TRPC4 TRPC5 TRPC6 TRPC7 TSPAN11 TSPAN14 TSPAN15 TSPAN16 TSPAN17 TSPAN33 TSPAN5 TSPAN8 TSR3 TTC36 TTF2 TTPA TTPAL TXNDC5 UBA52 UBB UBC UBE2S UEVLD UGT1A1 UGT1A10 UGT1A3 UGT1A4 UGT1A5 UGT1A6 UGT1A7 UGT1A8 UGT1A9 UGT2A2 UGT2A3 UGT2B10 UGT2B11 UGT2B15 UGT2B17 UGT2B28 UGT2B4 UGT2B7 UGT3A1 UGT3A2 UGT8 ULK1 ULK2 ULK3 UNC13D UNC5A UNC5B UNC5C UNC5CL UNC5D UPP1 UPP2 USH1C USH2A VASN VLDLR VNN1 VNN2 VWC2 VWC2L VWCE VWF WDFY3 WDFY4 WDR81 WFDC6 WFIKKN1 WHRN WNT10A WNT10B WNT11 WNT16 WNT2 WNT2B WNT3A WNT4 WNT5A WNT5B WNT7A WNT7B WNT8A WNT8B WNT9A WNT9B WWOX XKR4 XKR5 XKR6 XKR7 XKR8 XKR9 XYLB ZAN ZBTB21 ZC3H10 ZFP2 ZFY ZFYVE26 ZNF133 ZNF182 ZNF214 ZNF226 ZNF227 ZNF234 ZNF235 ZNF287 ZNF296 ZNF300 ZNF316 ZNF343 ZNF358 ZNF423 ZNF460 ZNF493 ZNF497 ZNF521 ZNF544 ZNF565 ZNF567 ZNF616 ZNF624 ZNF630 ZNF665 ZNF672 ZNF675 ZNF700 ZNF708 ZNF71 ZNF717 ZNF724 ZNF774 ZNF787 ZNF835 ZNF836 ZNF85 ZNF93 ZNRF3
